Paper: PMC9689577
Source: Rummagene, which extracts columns of genes from supplementary tables. Genes are given as human symbols even where the study used another organism, and not in the table's order.

Column: genes-13-01929.nxml--Unnamed_3
Genes (7): ITGA2B, AGT, AGA, GLYAT, ATM, SERPINA1, GAA
